Gene lists read by software from the paper's tables and supplementary files (Rummagene). Names were converted to human gene symbols, whatever the organism studied; row order is not kept.

Genes (6): HK1 HK2 SLC2A1 SLC2A2 SLC2A4 SLC2A5
Column: Supplementary_Data.pdf-0-Unnamed_0

Paper: PMC11526433
